Source: Rummagene, which extracts columns of genes from supplementary tables. Genes are given as human symbols even where the study used another organism, and not in the table's order.

Genes (7): MAP1B MAP2 MAPRE3 MAPT PFN2 PLS3 STMN1
Column: 415_2024_Article_12724.nxml-Table_1-Protein

Paper: PMC11638312
